Gene lists read by software from the paper's tables and supplementary files (Rummagene). Names were converted to human gene symbols, whatever the organism studied; row order is not kept.

Genes (8): DAZL, STRA8, UCHL1, SYCP3, THY1, GFRA1, AKT1, BOLL
Column: 12864_2023_9251_MOESM5_ESM.docx-0-Gene_name
Caption: Total RNA was extracted from testicular tissues or cells by Trizol method (1**5**)  Additional file 5: Table S5. Primer sequences for detection of germ cell marker genes during spermatogenic cell proliferation and differentiation between cattle-yak and yak

Genes (56): SPEM1, SPO11, ZBTB16, ORC6, TNP1, RET, NR5A1, CD68, SCML2, DENR, CX3CR1, SYCE1, AKAP1, STAR, TNF, CCDC42, CIB4, SPATA19, ACTRT3, TAF4B, ACRBP, TMEM89, OLFML2B, C11orf97, AURKA, NME8, RAD51AP2, ZPBP2, PECAM1, KLF5, TOP2B, MLH1, TKTL1, FLYWCH2, LIN28B, IFT81, SAXO1, PLCZ1, PIERCE1, CFAP95, CCDC81, SPMAP2, SYCP2, DMRT1, CYP11A1, CD163, ACRV1, TXNDC8, IL10, CHD5, DMRTC2, GAPDHS, FGFR3, PIWIL4, ACTA2, TJP3
Column: 12864_2023_9251_MOESM4_ESM.docx-0-Genes
Caption: Trizol method (15,596,018, Ambion) and reverse transcription was performed using Takara Reverse Transcription Kit (RR0**4**)  Additional file 4: Table S4. Primer sequences for validation of cell type specific gene expressions in testicular cells between cattle-yak and yak

Paper: PMC10045231
